Gene lists read by software from the paper's tables and supplementary files (Rummagene). Names were converted to human gene symbols, whatever the organism studied; row order is not kept.

Genes (15): CCL5, CXCL10, IL10, IL13, IL15, IL17A, IL1RN, IL2, IL4, IL5, IL6, IL7, IL9, TNF, VEGFA
Column: v1.xml-Table_1-Cytokines

Paper: PMC4128550
